Paper: PMC6467003
Source: Rummagene, which extracts columns of genes from supplementary tables. Genes are given as human symbols even where the study used another organism, and not in the table's order.

Column: supp_068619.118_Supplemental_Table_S2_.xls-ANOVA_Intensity_Annotation_-_Pr-Unnamed_1
Caption: Supplemental Material
Genes (47): PIGS, VDAC2, CDH15, PTGFRN, ERC1, NOL6, ILF3, CLK2, WDFY3, COL2A1, DCST2, PDE2A, SEC31A, SLC4A5, COL24A1, SLC35A3, COL7A1, ZC3H15, SETDB1, TTN, RCL1, SORBS1, AASDH, PABPC4, EVL, BTF3, ABCC10, MVP, ABLIM1, INPP5A, RPL7, RAD17, SLC39A5, AKT3, CD300A, TENM2, NSD1, ANTXR1, DTX1, TMEM87A, RPL24, RO60, RPS27A, PIGQ, DDX17, RABEPK, TNNI3K

Column: supp_068619.118_Supplemental_Table_S1_.xlsx-Sheet1-Unnamed_15
Caption: Supplemental Material
Genes (49): RIF1, INTS8, ZFPL1, RBM5, SIRT7, TTC21B, MLX, FHIP2B, RPS21, DTNB, BPHL, GRB14, SKP1, ALX4, KIRREL2, FYB1, ELOF1, CIRBP, CLDN12, GDF3, GSE1, RSF1, UBA7, ANKRD23, TMEM125, ANKRD29, AKTIP, RING1, EHBP1L1, PTPN21, RGS3, ASB8, L3MBTL1, DLG3, LRP12, NRBP2, SMAD2, SLC8A3, LRRC7, TBCD, RUNX2, SNTG2, SAMHD1, RBM39, DPP4, FLNA, MFAP3L, LASP1, PCBP2
